Source: Rummagene, which extracts columns of genes from supplementary tables. Genes are given as human symbols even where the study used another organism, and not in the table's order.

Genes (20): BRAF TGFBR2 PPM1B PPP3R1 MAPK8 DUSP16 MAPK1 INSR FGFR1 RAPGEF2 IL1RAP NFKB1 RAP1B STK4 AKT3 MAP3K5 RASA1 TGFB2 PRKCB CACNA2D1
Column: Table_7.XLSX-Sheet1-Unnamed_1
Caption: Twenty-five circRNAs were found to be combined with 71 binding miRNAs (Figure 5 and **Supplementary Table 7**)  Click here for additional data file

Genes (5): RIMS1 THOC2 SEMA3F GTF2A1L FANCL
Column: Table_6.DOCX-0-Genes
Caption: found that some of them were involved in RNA transport and basic transcription factors (**Supplementary Table 6**)  Click here for additional data file

Paper: PMC9006873
